Paper: PMC12707812
Gene lists read by software from the paper's tables and supplementary files (Rummagene). Names were converted to human gene symbols, whatever the organism studied; row order is not kept.

Column: elife-107108-fig2-data1.xlsx-Sheet1-PCPG_Driver_Gene
Genes (15): SDHD, EGLN1, TMEM127, RET, MAML3, EPAS1, FH, NF1, SDHB, FGFR1, MAX, H3-3A, SDHA, VHL, HRAS
